Paper: PMC4519244
Gene lists read by software from the paper's tables and supplementary files (Rummagene). Names were converted to human gene symbols, whatever the organism studied; row order is not kept.

Column: pone.0127353.s003.xlsx-Sheet1-gene
Caption: non-silent mutation in the SEER FFPE samples, with results comparable to the TCGA reanalysis (**S3 Table**)  Comparison of most significantly mutated genes in TCGA and present study.(XLSX)  Click here for additional data file
Genes (20): FAT3, ZNF479, PECAM1, SI, CHST2, DUSP19, BRCA1, PAOX, VN1R5, CYP11B1, FAM171B, GABRA6, CDK12, TP53, TACC3, NF1, CFAP77, GLI2, TBP, RB1
